Gene lists read by software from the paper's tables and supplementary files (Rummagene). Names were converted to human gene symbols, whatever the organism studied; row order is not kept.

Genes (6): AVP, CRH, CRHBP, FKBP5, HSD11B2, NR3C1
Column: v1.xml-Table_1-HGNC_Gene_Names

Paper: PMC10528284
